Paper: PMC11856623
Source: Rummagene, which extracts columns of genes from supplementary tables. Genes are given as human symbols even where the study used another organism, and not in the table's order.

Column: nihms-2037358.nxml-Table_2-Quotation_number
Genes (16): RPS19, RPS28, RPS16, RPS20, RPS26, RPS13, RPS5, RPS25, RPS24, RPS18, RPS23, RPS15, RPS21, RPS27, PSMD1, RPS17

Column: NIHMS2037358-supplement-1.pdf-38-S9
Genes (7): RPS23, RPS19, RPS20, RPS21, RPS28, RPS18, RPS24
